Paper: PMC8714852
Gene lists read by software from the paper's tables and supplementary files (Rummagene). Names were converted to human gene symbols, whatever the organism studied; row order is not kept.

Column: mmc3.xlsx-Sheet1-geneID
Caption: children with and without viral infections at baseline were identified (817 upregulated, 114 downregulated; **Table S2**)  Table S2. Differentially expressed genes between children with and without asymptomatic respiratory viral infections, related to Figure 2
Genes (642): XKR6, ABCB5, SCN3A, RRAGC, ARHGAP11B, TSPAN9, NAALAD2, CCDC73, HMCN1, HOXB4, MYOZ3, NRIP1, NLRP4, BEND4, GREB1L, ADAM22, CST3, SERPINE2, VWA5A, LOXL2, KDM4C, VPS50, HIGD2A, ADAM17, WDR76, MTUS2, SYT11, CD38, BLVRB, PARP12, TP53AIP1, MMAA, HEXA, TPRG1, DNAJB1, ZEB2, ZNF382, ELOVL7, ZC3HAV1, ZNF583, RUBCN, CCDC88A, TRAF1, UPB1, POLQ, CALHM6, TRPM7, PLD5, CD40, ARSK, EBF1, PLCXD1, FBXO47, S1PR3, RPRML, HERC5, CMPK2, CUX2, RIMOC1, C19orf33, KRTAP19-4, KATNAL1, FGD2, SEPTIN4, RAB15, MYEOV, TTC13, PGBD2, ACOD1, CLEC19A, RNF213, FCRL3, STAMBPL1, ABI3BP, ADARB1, PDE4D, HERC6, NREP, MEGF11, STAT2, KCNN3, DPP6, DPPA3, CMTR1, RIMS2, FDFT1, GUCA1C, TSPAN8, CCDC150, CCND2, IFIT3, MFAP5, SLC26A5, SHB, KLHL34, SIM2, KIF14, RBL1, CACNA2D1, INHBA, GPBP1, RELN, NALCN, BUB1B, KCTD16, KRT18, SIT1, GRIK1, FAP, SCIMP, NOSTRIN, CACNA1C, TNFSF15, SLC6A15, RUMY1, PLAGL1, FUT9, EPHX1, AICDA, PRDX5, EXOG, CDYL2, ADGRL4, EPAS1, KCNA1, EIF5A2, C18orf54, DENND5B, ETV5, AGAP4, CXCL10, PRDX1, CCRL2, RALGDS, MIMS1, BIRC3, ANGPT2, ZFP82, MALRD1, ZCCHC7, OAT, ZNF518B, RFTN1, DCAF4L1, SAMD9, CYP4F8, CEP170B, TRAPPC13, SCHIP1, OGG1, PARP11, EYA2, FAM181A, KCNMA1, DIAPH3, ANK2, RGS13, DGCR6, POTEI, CEP15, ANXA10, FRMD3, AP1S2, NTRK2, NDUFS2, PIWIL3, PLA2G4C, PTPN22, IFIT5, CRYM, CACNA1E, PFN2, EZH2, SEMA3E, ZCCHC2, SYNPO2, ENPP2, PDLIM3, HSH2D, TNFAIP8, DPY30, DAPL1, PCSK2, LHFPL4, ITPRIPL1, LHFPL2, CHRNA6, ALB, IFI6, MMS22L, CUZD1, TASOR2, MALT1, CT45A3, RBM45, STARD10, PREX2, MGA, MPV17L, CCL8, ATRNL1, COL27A1, ADGRE1, SLC43A3, FOXB1, FIGN, ATP8A1, CLIC4, ADH1C, DNAH8, STAT4, GATA3, TLL1, VIT, POMT2, C3AR1, GET1, FGF1, DEFB107A, FREM3, LUZP2, NPIPB3, KLHL14, NECTIN3, TRIM5, GABBR1, OR51C1, GRM8, DHCR7, SMC1B, SHCBP1, TMIGD1, HSF5, TIMD4, ZBTB6, USP18, SPCS1, PRDM9, TRPM3, AP2S1, PARP14, IFI44L, PWWP2B, LAMP3, AP4S1, EXO1, RXFP1, CRYL1, ATM, WIPF3, RASGRP3, MYO1G, METTL4, GJA1, HOXA13, FAM3B, CGAS, FGF12, ZNF292, AKR1C3, P4HA1, DENND2D, BTLA, CHRFAM7A, FOXC2, TFEC, HAVCR2, PLAU, ST6GALNAC3, EPB41L3, PTGER4, RFTN2, ZFYVE26, SCN8A, VGLL3, BEX4, SLC24A2, LPA, TNIK, HSBP1L1, ENDOU, PKHD1L1, SETX, MX1, MAGEF1, MAPRE2, LPIN1, GRTP1, ANKRD33B, CNKSR2, ZGRF1, CIITA, EML6, MOB3B, SOCS1, RUNX1T1, BRMS1L, CDH19, SLAMF7, TNF, SLCO5A1, SIRT1, VCAM1, ERICH6, IFIT1, CGA, SCART1, MBNL1, SOX5, PRADC1, TCF4, RAD51B, UHRF1, SERINC2, GBP7, ALOX15, PRKD3, SPTA1, FLT1, UGT3A1, BARD1, DOCK10, CMTM4, ERCC6, CENPN, SEMA6A, TUBB2B, BACH2, CEP57L1, SAMD9L, IL18BP, DTNA, DDX60, ITPR1, CHORDC1, CDH8, ZNF107, ROBO1, CXCL11, VEGFA, GIPC1, SLC30A4-AS1, ACOXL, MED12L, LIX1, PPP1R3A, SESN3, GALE, MCOLN2, TXN, RASGEF1B, CACNA1A, RPEL1, BATF2, MICAL3, COG4, ISG15, OMG, IRF7, PRKD1, PDE3A, RNMT, KCNK12, IFIT2, HEPHL1, RPH3A, ISG20, NBPF19, ASPN, UNC5D, PLIN2, MYBL1, RORB, HEMGN, XRN1, CSF1, ALPK2, H4C15, ATP7B, BCL2, ANAPC11, CACNB2, GOLGA6A, NRN1, FGF14, AK5, NFATC2, TMEM131L, CCDC141, PHF11, MPC2, ZNF90, GOLGA6L10, KLF12, TENM3, ARHGAP17, TAAR5, LEPR, MRLN, GPR18, TRIM49B, GRID2, AKAP5, RLF, RFX4, PRICKLE1, COX6A1, FBN1, FIGNL1, SCGB2A1, RIGI, OR4K2, EIF2AK2, CFAP68, CDH10, ATP6V0E2, RAP1GDS1, MYBPC1, PIP4K2A, PDGFRA, KCNJ16, ESAM, RAB30, TMEM9, CADM1, NBPF15, OAS2, XKR4, STAP1, C5, DUSP23, CNTN3, PRSS37, FAM3D, CPLX4, SOX6, ZNF660, DAD1, KIF5C, NBPF1, LAX1, ACSM6, UQCR10, ZMYM4, FMNL3, AMY1A, FOXN2, IRX2, GPLD1, HHIP, NUDCD1, BHLHE40, MMP20, C19orf12, POLR2L, P2RX5, GBP4, GRIP2, BRCA2, SP140, SATB2, EPSTI1, CDC25B, ADAM7, ACO1, LNPEP, GALNT15, SGCD, NT5C3A, MYEF2, HEG1, CXCL9, TESPA1, FIRRM, ADAMTS18, RALGAPA1, GCNT4, HECW1, RIPK2, SHISA3, DPYSL2, CCL3, TRIM8, FILIP1L, ALDH1A1, ENTPD3, NFATC1, NEB, ZC3H12D, MYO3A, OR52P1, DOCK7, IKZF3, PML, ZNF678, BTBD6, HIVEP3, GREB1, ART3, MUCL1, PXK, ADAMTS5, LRP2, NHSL3, FST, ZNF521, FBN2, HOXD8, PTPRO, TRAF5, MCPH1, AKT3, ST8SIA1, HYCC1, JAKMIP2, STATH, USP44, P2RX7, APOBEC3D, KRT8, PPM1K, ROPN1L, RTTN, ADD2, FCRL5, RBP1, ANO3, KRT222, ABCB4, PLPP3, ECI1, DEPDC4, EPHA7, FGD6, ZDHHC14, CAD, PLEKHA2, NUB1, TIAM2, NALF1, SCN11A, FASN, PHAF1, KDR, PTCD2, RBM46, HOMER3, POU4F1, ZNF615, CD180, CEP152, MATR3, PAPPA, TUBB2A, NUP58, MAF, TOX, RIPOR1, RBBP9, MCM10, PTBP2, NGRN, DLGAP1, ZNF93, BUB1, VEPH1, HESX1, LSM12, PAK5, ENPP1, LY9, KIF15, SERPINB9, CHRNA1, PCBP3, TRIM22, CD28, GUCY1A2, GFRA1, PARP10, ZEB1, BTAF1, XAF1, CLEC1B, TTN, POGLUT1, ABCA6, ZNF546, RSAD2, RYR2, BCL11A, NEXN, USH2A, SPINK1, PARP9, FHL2, FCRL1, CD83, TRIM35, ZC4H2, ITGA8, ENOX1, TBX15, KCND2, EPB41L1, S1PR2, DSTN, CHCHD6, NUGGC, PNPT1, SCARA5, CEPT1, KBTBD8, IFIH1, DCC, GPR137C, KIF5A, NFKBIE, GSTA3, HELZ2, NKX2-1, OAS3, CRB1, SLC9A9, KCTD8, DIO2, KIF18A, ALDH3A1, LHX2, MMD, POU3F3, GDPD4, ALKBH7, IRAK2, KLRG1, SGTB, COL1A2, DENND4A, ST3GAL5, CACNA2D3, SNAPC1, MPC1
